Source: Rummagene, which extracts columns of genes from supplementary tables. Genes are given as human symbols even where the study used another organism, and not in the table's order.

Genes (1421): THRAP3, PCLAF, CEP43, SAMD4B, DENND1A, OBI1, NCAPG, PDCD4, AFDN, CCP110, NAA15, PUM1, INCENP, RPL30, PDCL, SP1, GATAD2A, MTMR1, CCND2, DNAJC21, FUNDC1, ZKSCAN1, PJA1, TOR1AIP1, ANKZF1, SPAG9, DDX55, AGFG1, USP14, BRF1, SCFD1, HERPUD2, EIF3B, UTP20, CAD, PUS1, TPI1, MARCKS, ZNF800, AHCTF1, HNRNPA1, KIAA1143, PAICS, ZNF106, MBD1, SLC20A1, CENPF, CCNY, TSC2, SSB, MED19, WDR75, CARHSP1, TMEM230, SALL3, TIMELESS, SLK, NGDN, LIN28B, ADD1, ARHGAP12, EDC4, TNS3, SF3A1, HMGCR, RACGAP1, UBA1, SGPP1, YTHDF2, ZC3H18, RPS27, BCL7C, SLIRP, CTTN, ARHGEF2, CDK12, AKAP8L, U2AF2, BAZ1A, ZNF318, SFSWAP, BUB1B, EHBP1, POLR1F, DCAF8, SETD2, SATB2, BRD1, CFL2, MACIR, URGCP, RPL18A, ARID4B, ISL2, NOP56, MBD3, USP24, SUPT16H, SUV39H2, NAP1L1, USP8, SEC61B, XPC, COPA, WDHD1, RBL1, RBM27, SRSF9, DHX57, ATRX, HECTD1, PDS5B, NCAPH2, PSPC1, RAD54L2, HELLS, PURB, PABIR2, ADNP, PNN, DSTN, CASK, H1-3, KBTBD11, DNAJC1, NCAPD2, FNTA, WDCP, OSBP, CASC3, REV1, SPTBN1, ZC3H8, RBM33, CTR9, PRPF3, BCL9, YRDC, TBC1D4, SEC22B, CLNS1A, CNOT12, XRCC6, DTL, MATR3, HMGA2, PUM2, LIMA1, NELFE, MREG, NCOA2, RREB1, MAPRE2, PSIP1, LARP1, SMC4, HCFC1, SGK3, RALGPS2, UNC45A, SNRNP70, PARD3, CCNK, ASXL2, ATF2, HNRNPM, EML4, SHCBP1, ESYT2, USP7, OGA, BZW1, GTF3A, TERF2, ACTR10, AMFR, ERCC6, CDK11A, GTF3C3, NUP188, CIZ1, ZNF687, PGM3, HNRNPUL2, ZFYVE19, RIC8A, PHACTR4, BMP2K, ATXN7L3B, USP15, KHSRP, UBR5, TBX2, TRA2B, PRDM2, RRP12, XPO4, ZNF622, TTC28, ACLY, WDR77, PHF6, ATAD2, XRCC1, ZMYM4, TMPO, TNRC18, CDC26, PPP6R2, GTF3C4, RIF1, KPNA2, NCBP1, TLE3, DYNC1LI2, OTUD5, WAC, SNIP1, RNF2, SLC4A7, MAP4K4, NKAP, RNPS1, KIFAP3, BRD7, NFIC, ALS2, CHERP, UNG, RAP1GAP2, BRWD3, PSMD2, ARHGAP35, PJA2, JPT1, FMNL2, NSUN2, HAT1, TRMT2A, ZNF644, SET, H1-2, DSP, ATXN2, BAZ2A, TELO2, USP11, HNRNPK, FAF1, CKAP4, BUD13, CTU2, NIBAN2, ARID3B, PCBP2, BOD1L1, RBM26, PHRF1, TAF12, REXO1, FAM76B, LMNA, RABGAP1, KDM2A, CBARP, ANK3, DENND4C, MLLT1, DHX16, FNBP1, PBX2, LEO1, PHF8, BCL9L, TCEA1, SDE2, SUFU, MED14, SMN1, TACC2, CD276, KSR1, DDX41, ANKRD17, DMAP1, CHAMP1, SRSF7, ICE1, STK10, ZMYND8, SUGP2, ARL6IP4, MDN1, RRBP1, NFATC1, RNF214, RMDN3, RPS6, SLAIN2, HJURP, EZH2, RPTOR, CEBPZ, TRIP10, RCOR2, H2AX, POLA2, CTNNB1, ARHGEF11, UBE2O, CNOT2, PBK, INTS3, TFAM, CGN, STRN, USP9X, MAP7D3, KCTD15, TFAP4, SRSF6, BLOC1S3, CDC42EP1, TOE1, WRAP53, ACSS2, ARFGAP2, WEE1, FBXO42, NAF1, ZC3HC1, SMARCAD1, TCF20, CEP350, SHTN1, DARS1, KAT7, DUSP9, SEMA6A, PEA15, SQSTM1, FOXK1, BCL11A, NOP58, NOPCHAP1, DNMBP, PALM2AKAP2, DPYSL2, SH3BP5L, THOC5, RANBP3, NOP2, ATP13A3, ZFAND3, UCKL1, SCRIB, DDI2, CCDC61, DENR, SRSF8, OSTF1, LMNB2, TRIM25, PRKAB2, TXNDC9, PAGR1, PSMA3, FANCD2, TLN1, NSMCE3, PCBP1, KANSL3, SIN3A, NSD1, LEMD3, EIF6, PML, DDX21, HTATSF1, LRRFIP2, CEP76, RRP1, ZBTB21, GPN1, SF3B1, EID3, ACIN1, UBE2E3, PALLD, EIF2B2, C1orf52, TIPIN, CDKN1B, REEP4, MYEF2, ARAP1, EDC3, CDC23, RANBP2, MYH10, RABL6, IMPDH2, LATS1, TRIM32, TLE5, SRRM1, UBE4B, HSPE1, ANP32B, PARN, PHF10, CEP55, LASP1, RNF113A, USP10, ERC1, PALM3, MYSM1, FXR1, DCP1A, PRPSAP1, RNF4, PRKD2, U2SURP, CAP2, SENP7, TRIM24, RSBN1L, CSTF3, RBM14, PTMA, MECP2, EIF3G, GTF3C2, IGF2R, NOC2L, MIEF1, ACACA, REPS1, PAXX, THOC2, DLX6, LBR, KLF3, IGF2BP2, RANBP1, TMSB4X, C12orf43, VDAC2, MCM6, UTP3, G3BP1, ILKAP, EPHB2, CUL4B, RALY, USB1, CARS1, FAM174C, PDHA1, COBLL1, TLN2, SORBS3, UTP14A, SYDE1, CLK2, MASTL, RBM6, POLR1G, KIDINS220, CMIP, C1orf35, PRR11, WNK1, PPAN, KNOP1, TPR, CAAP1, ZNF638, DDX51, LYN, TONSL, EPS15L1, EIF4G2, RPS2, FLII, CEP89, RPAP3, TET2, KIF23, TAOK1, SLC16A1, TOP2A, DDX20, SAAL1, LIN28A, SUDS3, PDZD8, RNF169, AHNAK, RCOR1, EPRS1, DAP, PPP1R14A, FNDC3A, RING1, INTS10, BCLAF1, MIDEAS, CEP131, TFPT, TK1, DOCK7, TOPORS, RCOR3, TASOR2, DDX10, EIF4EBP2, ATN1, PGM1, AAK1, EPB41L5, BRAT1, RANBP9, AKT1S1, DDX24, CBX8, LIMCH1, FXR2, LARP7, SCML2, LRRFIP1, CDC5L, RNF13, GORASP2, IRF2BP1, PRPF31, BANF1, CDCA8, WDR48, CDH6, TERF2IP, TXLNA, HDLBP, MICALL1, NRDC, HCLS1, DIS3L2, EIF2A, ABCF1, SUPT5H, TACC3, ARFGEF1, MPHOSPH8, KMT2D, HOMER3, SYMPK, MDC1, PPP1R7, MAP3K20, C1orf174, TFAP2C, NSRP1, MPRIP, OSBPL3, EGLN1, YTHDC1, GZF1, PHF3, FNBP4, KDM1B, LIG3, NHERF1, BAG3, HUWE1, ZNF768, POLD3, NOB1, CTNNA1, KDM6A, SF1, MGA, SOX5, GTPBP4, HIRIP3, TANC2, DCP1B, COIL, KTN1, SUZ12, PSMD1, FARSA, BPTF, MTMR6, SYNE2, CTDP1, CDC6, NOL8, WDR33, CWC25, RBM15, LIN37, PGRMC1, SLC38A1, ZNF148, BRMS1, TOP2B, MACO1, AFF4, JMY, DPPA4, RPS26, ILF3, CHAF1B, WDR70, BABAM1, CCAR2, HELZ, ABLIM1, CHAF1A, MRE11, SACK1D, OSBPL11, KLC1, KLHDC4, MCRS1, RBM12, BRD3, ZNF592, UBAP2L, PCF11, ARHGEF26, PGK1, RB1CC1, EHMT2, FARP1, SHROOM2, TP53BP2, NOP9, AMER1, LPIN2, MSH6, AKT1, TPX2, BRAP, XRN2, HERC1, ACD, MAML1, PRKAR1A, KPNA4, DDX50, MYBBP1A, DBN1, CLUH, SAC3D1, EXOSC9, RETREG3, RBM17, EIF2AK4, KANSL1, RBBP6, FAM117B, ATF7IP, RIOK2, WIZ, CAP1, THOC1, THUMPD1, ABCC1, RPL4, SEC31A, SCAMP3, PRR14L, MAP2K2, POLR3E, BAZ1B, BBLN, PDCD5, GPALPP1, TMOD3, RRAGC, H1-4, EIF3A, PTS, TRIP12, HDGFL2, BCLAF3, MTMR3, YWHAQ, NMD3, FIP1L1, ZFP91, CDC20, DYNC1LI1, CDK13, CLASRP, PSMC3, USP36, MAP1B, RRP36, PTDSS1, MELK, NUCLEOLIN, SRSF3, OTUD7B, RERE, TP53, ZC3HAV1, SOX13, WDR44, DCLK1, VPS4A, HERC2, WDR62, SRSF11, CSNK1E, NCOA3, SUGP1, DTNBP1, AKAP11, CEP170, DTD1, MLH1, MLF2, THEMIS2, PRP4K, PPP1R18, HACD3, SORT1, ATRIP, BAZ2B, NOLC1, SNRNP27, MED12, BRD2, SMG6, SPEN, POP5, HAUS6, SRP72, AKAP12, ETAA1, C2CD5, CDCA5, SLC43A2, MIER3, TFE3, CLK4, STAT3, SRPRA, PWWP2A, SMARCC2, MYH9, CSPP1, SMARCC1, BACC1, NUP35, ZFAND5, CHD4, NCBP3, RBMX, PTPN2, SPG21, SRC, RIOK1, PACSIN3, FLCN, SH3BP4, RPL23A, AP3B1, GPATCH8, TOMM70, FKBP15, ING5, DDX42, POP1, PPHLN1, HTT, GIT1, SRSF1, BRD9, STIP1, PDAP1, PRKCD, ZNF609, ADD2, LIG1, GTF3C1, GCFC2, NCOA5, JADE1, SPG11, SMC1A, CBX3, ZC3H4, CDK1, PRPSAP2, VGLL4, PI4K2A, ERMP1, YBX3, ANLN, NIFK, UPF1, NUMA1, ARAF, PRRC2B, SUV39H1, PCDH1, ZC3H11A, NF1, NFATC2IP, GTF2F1, PPP1R9A, PKN2, SEC16A, GORASP1, NCOR2, TJP2, ANKRD26, CCND3, GSE1, POM121, RPL14, NIPBL, ZCCHC8, NSFL1C, PDS5A, ZC3H14, KIAA1671, SNX17, PPIG, UHRF1, DDB2, MCM3, ITPR3, UBXN7, ARCN1, MIGA2, BIN1, FAM193A, SON, ATXN2L, RLF, BAG6, LRRC47, SAFB, LMNB1, CLSPN, WDR4, SMARCA4, CAMSAP2, SURF6, NKTR, USP39, CLINT1, MAPT, HDAC2, HNRNPA3, ZDHHC20, TBC1D5, EIF5B, PGM2L1, C9orf78, NF2, RRP1B, ADAM17, DEK, ZFC3H1, SDAD1, YEATS2, PPP1R12A, DCAF1, SLC39A7, OTUD4, RSF1, MAGED2, TLK2, LGALSL, RAD21, LEMD2, TOX4, RRP8, GOLGA4, EEF2, LIN54, CDC25C, UBR4, SGO1, C19orf47, SREK1, RSRC1, EPB41L2, ARID3A, CD2BP2, CHD8, NONO, FTSJ1, RPS3A, RFX7, HNRNPA2B1, CRMP1, KRI1, SART1, WTAP, KAZN, IGF2BP3, CCNYL1, PTPN12, ELF4, TTC4, DDX23, KPNA3, PPFIA1, ASF1B, EIF4ENIF1, PPP2R5D, MED1, STAT5B, SEC62, HMGN3, ANKRD11, SCARF2, CDCA2, TEX2, NUP98, CSTF2, ARHGDIA, GBF1, RIPOR1, NUF2, TCOF1, HMGA1, MZT2B, BAHD1, PI4KB, CRBN, DNTTIP1, KMT2A, RAI1, SF3B2, EIF5, IGF2BP1, MNX1, RPL17, PRKAR1B, EPB41, EIF4EBP1, TJAP1, PPP1R2, ZFR, SLC1A5, HSPH1, RBM8A, DUT, LUC7L, FOXK2, SLC35B2, SRRM2, SRSF10, NCAPD3, EFHD2, BICD2, SYAP1, MORC2, RSRC2, CPSF7, HMG20A, INTS12, TAF15, MSTO1, CCNL2, SRSF2, BRD4, RAVER1, DKC1, KANK2, ARL6IP6, EIF4G3, IWS1, OSTM1, PRR12, STMN1, GATAD2B, CHD2, ZZZ3, EEF1D, ABI1, MCM4, LSM11, MAPK6, FLNA, ACTR8, SOX2, LMO7, CHCHD3, MCM3AP, SCAF1, TUBA1C, TRIOBP, PARG, CACTIN, DNMT1, EFNB1, HDAC4, APC, RPRD1A, XPO6, SGTA, NUP210, API5, BLM, ZNF219, DBF4, UFL1, MARCKSL1, VIM, NUP133, GPATCH4, KIF1C, DPYSL3, PPP6R3, R3HDM1, BCOR, GYS1, LARP4B, ARFGEF2, GNL1, PTDSS2, UTP18, MAP1S, SAP30, ATG16L1, ZBTB7A, PRKD3, NUP153, LUZP1, AR, DSG2, HDAC1, AKIRIN2, SLC7A3, KIF20A, CCDC25, TMF1, RCC1, HECTD4, ZNF711, ZNF326, APBA1, ARID1A, RER1, ADD3, STT3B, BRCA1, PKP2, NAA10, WDR43, MFAP1, NUP214, DNMT3A, PRCC, PBDC1, PSEN1, TNIK, JPH1, ADAR, MYCBP2, ARHGAP5, CAMSAP3, EI24, RABGGTB, HNRNPC, CHMP3, BRF2, VPS50, BCKDK, PRPF40A, TRAF4, MAP1A, HNRNPH3, CCNL1, AKAP8, GIGYF2, UBAC1, PPP1R14B, TP53BP1, PA2G4, SHB, SKIC2, SETDB1, ESS2, NUP93, USP16, PARD6B, CTNND1, SENP3, RBM39, PCYT1A, ZIC5, LRWD1, PGM2, TRIM28, SCAF8, STUB1, RBM4, DPF2, CDK9, SRSF4, SMARCA5, CFL1, DAXX, TBC1D10B, RECQL4, CHD7, MEF2C, GTF2I, CHD3, STK11IP, PPP1R10, SRPK1, MAP7, INO80B, AAAS, PELP1, CLCN7, EIF2S2, EIF3K, RBM5, PNISR, FTH1, PABIR1, GRIPAP1, JMJD1C, ACTL6A, PRKAR2A, ZNF462, FOXO1, MCRIP1, KMT2B, APTX, LSR, PLEC, WWP2, SRRT, UNC93B1, RPL29, DHX8, GRB10, RBMX2, PBRM1, NOP14, PCM1, ABI2, MVD, NPM1, TSR3, NAB2, CDK11B, RPRD2, PSMA4, TOPBP1, ZFHX3, MTA1, LSM14A, ITSN2, ELAC2, MPDZ, ELAVL1, FUBP1, ZNF280C, USP47, VDAC1, RSL1D1, RBM25, PABPN1, PEG10, NUCKS1, FERMT2, PLEKHA7, UBL4A, PRPF38A, PEX19, ZRANB2, GTF2F2, BCORL1, SBNO1, EAF1, BCL7B, STK26, MSI1, EIF2B5, EMD, KRR1, PLCL2, CHMP2B, MAP7D1, H1-10, HNRNPD, PTPN13, ARHGEF7, CWC22, MTFR1L, DNAJC17, SRPK2, CCDC97, FTSJ3, SNW1, TASOR, STRN3, TBX3, LYAR, DPM1, PRPF38B, CANX, SLC20A2, SERBP1, RTN4, GTPBP1, CTPS1, DOT1L, ALKBH5, PKN1, VIRMA, WDR74, RBMXL1, NES, RABEP1, ZYX, UTF1, CLASP2, IRF2BP2, NDRG2, NKX2-1, BYSL, CHLSN, TMEM87A, TPD52, COPRS, WAPL, HNRNPU, EXOC1, ESF1, WDR55, SAP130, CCNB2, RRM2, YBX1, SLU7, CAST, PIMREG, ZNF618, SCAF11, PLEKHA5, SH3GL1, CCDC86, SNTB2, HSP90AA1, DNAJB6, PALM, RRAS2, SKA3, EIF4B, OTUD3, SUMO1, KIF4A, TGS1, CLDN12, ILRUN, TFIP11, NASP, NUP107, FASN, VCL, TICRR, HMGCS1, CHTF18, SNRNP200, FYTTD1, SPTAN1, SPECC1L, CNOT3, MCM2, NAP1L4, RALBP1, CCNT2, PNMA8A, UPF3B, KIF21A, YY1, PLEKHG1, POLR2A, NHSL1, FAM133B, KIF1A, SLTM, MIA3, PLA2G4A, TRA2A, GTSE1, SALL2, C2CD2, PWP1, DSN1, CD2AP, PAK2, RLIM, EPB41L3, RPS3, SIRT1, ZNRF2, RBM10, GAPVD1, ETV6, PPP4R2, KDM1A, UBL7, CIRSR, PTGFRN, RB1, KHDRBS1, PCNP, ANKHD1, ZC3H13, SMC3, CLK3, CHD1, AFAP1, SSRP1, MTFR1, AKAP13, PAK1, ZNF516, ANAPC2, SRSF12, MKI67, NUFIP2, SYNRG, ASMTL, BET1L, LARP4, LAS1L, PTPN14, PHIP, AGAP3, HNRNPUL1, MAP4, PRRC2C, TPD52L2, IRF2BPL, CDC42BPB, SCLY, WIPF3, FN1, KAT6A, CCDC9, GLYR1, CDCA3, OGFR, NCOR1, SH3KBP1, PRRC2A, CASP7, AKAP1, CLASP1, FEZ1, KLC2, DGCR8, NSD2, AFF1, NUP155, CTTNBP2NL, STK3, DDX54, HDGF, RAB11FIP1, UMPS, TRPS1, MIA2, ROCK1, BRWD1, ARGLU1, STRIP1, TRAFD1, FANCI, ANAPC1, AKAP17A, CENPA, ZNF589, KHDC4, PFAS, PEAK1, PPIL4, EIF4G1, ERBIN, CCDC6, CDC42EP4, TMX1, PDE8A, CCDC88A, MIOS, POGZ, CPD, TJP1, CTTNBP2, PIAS1, ATG9A, SSR1, RBM12B, SPINDOC, DNTTIP2, CCDC12, PAK4, ERCC6L, HSF1, RNF20, MEPCE, ATL1, GDI2, EIF3J
Column: media-4.xlsx-HAP1_Phosphoprot-Gene_names
Caption: overlap than expected by chance between two independent groups. See Supplementary Table 3 and **4**  Supplementary Table 4. MECP2 Null Cell Lines Proteomes and Phosphoproteome.Supplementary Table 5. Characteristics MECP2 Null Cell Lines

Genes (1152): NFASC, FOXI3, RAB39B, HEATR1, MB, ELFN1, CDKN1C, GSTP1, MRPL51, APBA1, MCM7, CPLX2, TBC1D8B, GSTT1, MAN2C1, COX6A1, RNF41, MAP2K7, FDPS, FUNDC1, SPRY4, ASB10, XTBD1, PRX, PDLIM1, ABRACL, PTGR1, SEC61G, H1-2, CPEB4, SMPD1, MBP, LSM2, ZHX3, FASTKD2, PRKAG3, PAIP2, LRRC8D, SYNJ2BP-COX16, TMEM50A, QDPR, DMGDH, CDC7, NPC2, BRD3, GRHPR, CYP17A1, CRABP1, ZDHHC2, AP3B2, GOT2, SETD3, RARA, TCP11L1, MAT1A, SATB1, SMN1, PALM, CNTN2, SRR, GNAQ, GALNT6, SUMO1, S100A1, PDE7A, IGSF1, GHITM, EXD2, CELF2, MSRB2, PIR, GPRASP1, SLC23A2, CSAD, PPP3R1, H3C1, RNF14, POU3F1, DDC, ZNF185, SLC22A25, IDI1, TUBB6, LY6D, ARG2, ACSM2A, CELSR2, PHKG1, PLA2G4A, H4C1, IARS1, RRAS, RAB12, COMMD10, COX5A, DHRS7B, HINT1, CALB1, SYK, MYG1, SLC25A25, S100A6, ADIPOQ, LPCAT2, SP4, COX7B, RTN4RL1, COX7A2L, PSTPIP2, NHERF2, PMP2, PIMREG, TMED10, MRPL17, MAST4, INA, CA3, ARHGAP6, MRPL24, PSMC3IP, CELF3, THY1, MYBBP1A, PRC1, DPYSL3, MCM3, ATP2A1, METTL21C, TFPI2, ACSS3, RPL10A, DCTPP1, TUBB2B, ADD3, ESRRA, EEF1A2, MCTP1, KCNB2, PCNA, DNAJC11, GPRC5C, NT5C1A, BASP1, NARS1, CCNY, TIPIN, RNLS, MECP2, PYURF, ATP2B1, NDUFS4, TMEFF1, ENO2, LCN1, CCDC112, CYP4F2, MPC1, RET, SULT1E1, SMTN, PRKAR1B, CDK5R1, PLCD1, TOP2A, CADM4, PAPLN, BCAP31, KCTD12, LOX, PDE2A, TYMS, APOA5, PNPLA2, CDCA8, SVIL, PTPA, DENND10, MPC2, CRMP1, GAR1, P4HA2, PYCR1, SERPINF1, PRSS1, SRSF6, TFCP2, LDAF1, FTL, MELTF, IGSF9B, CA1, ALDOC, MRPL16, GNG11, ERBB4, STXBP5, SSR1, EEF1G, MSMO1, CYP2J2, CD82, SBF2, ZNF445, PMS2, HCLS1, EPB41L3, TRIM56, CYRIA, MT-ND5, MRPL14, DOCK5, FAM133B, LMO7, CDH9, MYH6, FAABTP, DHRS2, DPYSL5, OXCT1, UHRF2, DDT, PRR3, SNRPC, MVD, BEND4, CYP2F1, NPL, SRSF1, GSDME, CHMP1B, TNPO2, BAZ1B, FGG, CRACDL, PNPO, CCDC25, PFKFB1, DHCR7, OLIG2, MSRB3, ASPH, PM20D2, RTN4R, LAMP2, SOX9, MRPL32, EFNB1, TSN, HAMP, H2BC12, SHC1, ARHGDIB, TIAM2, VWA3B, MPP1, MTERF1, ABCD2, SLC38A2, NDRG1, CYB5A, KHDRBS3, NLGN2, LXN, ASMTL, HDHD3, GLYAT, GLRX, OXSM, PDIA5, NEFL, STRA6, EFNA2, NEFH, CACNG2, RNF138, RRAGC, ALS2, RBMXL1, ATP6V1B2, FAM13A, GNA13, IGFBP5, LZTS2, SAA4, SQLE, CTBS, CHGB, UQCR11, PTGS2, SCG2, NEDD8, C12orf57, CPPED1, RECQL5, HEBP2, SLC22A9, MAOB, IDH1, CACNA1B, SUPT16H, ISL2, DCK, HDGFL3, MRPL39, NECTIN3, FABP5, MRPL43, MFAP2, H1-0, HK2, SCP2, ARHGAP18, MRPS17, NECTIN2, LETM1, PTPRE, DHDDS, NHSL2, CARNMT1, CYP20A1, SHANK3, RHOC, RNF168, MESD, PRXL2A, FABP3, DECR1, LMNB1, CORO2A, CHRM3, MAGED2, UBE2J1, MRPL57, ABCD1, CDCA7L, GPC3, NME4, CHID1, SARDH, ARFGEF2, OSBPL6, PSMD12, APLP2, STIM1, MAPK11, RALYL, F11, DACH2, C9, EPHX1, SIPA1L2, BCKDHB, BRINP1, SKA3, EPPK1, COQ3, SNRPF, CPNE6, POF1B, CLTA, SAR1B, ACTR8, MMAA, MCM6, MYH4, ANXA2, ASL, PPIC, UHRF1, ACP1, SRPK2, NDUFV1, NUDT7, TRIM9, PFKM, TM7SF2, NHP2, MAP2K1, IGSF8, SERPINA3, TMLHE, FADS1, SERPINB6, SERPINB12, MVK, ARHGAP36, DNAJC10, REEP2, KCND3, TLR5, GPR162, MYH2, CKB, RMI2, CGN, FABP4, RAB22A, SDC1, SOX4, CYP2C19, HNRNPA0, MBL2, QRICH2, ACTA2, ETHE1, RBX1, DUT, AGPAT3, FNTB, SPTA1, NEU1, ATL1, HAL, ZNF773, C7, TTC19, AACS, CRYAB, SRSF11, PBX3, FHL1, POU3F3, RPL30, RBM3, PEA15, CES3, NELL2, ITGA1, AMT, GABRB3, GNA14, MGAT5, PPP1R1B, IL13RA2, HSP90AA1, FILIP1, ZNF483, COL26A1, TFDP1, B3GALT1, G6PD, MAP6, CFAP418, S100A10, HSD3B1, SYP, NCAM1, CYP51A1, PLEKHA6, CLU, SOAT1, TMEM100, H2AZ2, MLEC, DERL1, NDUFS6, ACE, DLK1, RSPRY1, ACTL8, FAH, PFKP, CDV3, IGBP1, FER, TPM4, PRRT2, TMOD2, DCC, CNOT7, ACOT4, LAD1, SYN1, S100B, SNCB, DDAH1, HSD17B12, KIF22, CSRP2, SPCS2, SHFL, MYO5A, RBP7, UBXN7, WARS1, GABARAP, FLNA, PLCB3, EPRS1, ATP7A, DAPK1, TINAGL1, DUSP3, WDFY3, POLR2F, GFPT1, PCLAF, PRKACB, PGPEP1, CD58, MT-ATP8, CASP3, CA4, SOD1, AHNAK, RTCA, FAM3C, IGFBPL1, NDUFA7, NAT8, PRDX4, SLC2A6, TWIST1, NT5E, DUSP28, ACBD7, ART4, RPIA, CBS, PPP4R1, MRPL49, EGFR, SORT1, COL4A2, EHD3, TCF4, DES, USE1, SYTL4, ANK1, PCBP1, CCDC93, SRGAP1, FSCN1, CD9, UGT2B17, RNPEP, PBX1, MELK, NT5C, SLC38A12, RFTN1, DPT, PLCXD3, TMEM97, HELLS, HSPH1, TAPBPL, NUBP2, LMNA, SNRPD1, L1CAM, SLC9A1, VARS1, FANCI, TBX2, GLI2, PRPH, ASNS, CENPQ, GSPT2, WRNIP1, UQCRB, BCL2L11, NIBAN1, CBX1, RAP1B, TNFAIP3, H2AC21, MARS1, MTCL1, SHF, NDUFS1, TRIM24, LGMN, NEBL, H1-4, DOCK10, TUBA1C, AKAP8L, CEND1, PSMD2, TPM1, TTC39C, MAOA, RTTN, VAMP7, ZMAT4, ALPL, DYNLL1, SSBP1, CYP7B1, ARHGAP42, GCH1, SH2D3C, TIMM8A, MCM5, CA5B, TTN, CDKN1A, DNAJC25, HIRIP3, OSBPL11, HOMER1, ZNF3, ARHGAP31, ACSS2, TRIM16, PVALB, TCF25, BMF, OCIAD2, COX7C, GABARAPL1, DNAJC6, FUS, MRPL40, STX3, SGSM1, COX7A2, FAM107A, ESAM, ZFAND5, EDF1, VPS13A, SDHAF4, FAM89A, MRPL45, C11orf68, TSPAN7, PDK4, SMOX, BCAS1, CTSL, GRWD1, TSPAN2, CD44, PCK1, MCM4, MPI, ARHGAP26, MTREX, LIMS3, MTMR12, NSDHL, CHTF18, NDST1, RBFOX3, ERICH5, AP1S1, CYP4A11, DENND4B, CADM3, MAPT, ABCB10, LGI1, FBXO22, ITGAV, EPB41, MRPL34, RAD23A, SLC25A51, SPC24, SMTNL2, ESRRG, PSMB8, RAB31, SSBP2, SLCO1A2, MRPL37, SUMO3, GNG2, PRSS56, REPS2, ANK2, BOC, CADPS, ANKRD46, MCFD2, PPIA, SYT1, SNRPA, HOMER3, SBK2, CBX8, NCOA7, MT-CO2, DACT3, ATP5F1C, C2, C19orf33, PHKG2, LEPROTL1, ACAA1, PHLDA1, GNL1, LPP, APLP1, NUDT11, C8A, GRTP1, RAN, BCR, PSIP1, ASB9, NPY, ZNF496, MAZ, SDK1, SMIM1, ATP6V1B1, MRPL55, PNKD, CYP4A22, ALDH9A1, GCDH, SULT2A1, CYP39A1, DHRS7, HEBP1, ATP5MJ, MRPL36, CARHSP1, H2AX, APOO, IRAK1, DNAJB5, XIAP, SNCG, NQO2, WDR89, LIPA, UQCRC2, SALL4, ALYREF, SLC16A7, ARMCX2, USP13, EPB41L2, NEFM, CPNE5, DALRD3, NTNG1, SULT4A1, LZTS1, DIRAS2, ZIC1, ICAM2, SERPINB1, NR4A3, H3C3, PDK1, CUL4A, UCHL1, MYT1, UQCRQ, FANCD2, PA2G4, CHCHD2, ACAT2, RBM38, CBX5, WWC3, BGN, CD36, NUDCD2, GLUD2, TENM4, PQBP1, TIPRL, DMP1, H2AJ, TOR1AIP2, CLEC11A, CRYL1, ENDOD1, DOHH, ASF1B, STAM2, SH3PXD2A, ATP6V1G2, CYP8B1, MTFR1L, TBL1X, MGMT, MECOM, ERMN, DHTKD1, CPLX3, IGSF3, BRK1, PTGES3, AUH, EEIG2, SEC31B, H3C15, RPS29, UQCRFS1, DGKQ, CTSB, ASS1, SNRPD3, VARS2, SRD5A1, MRPL58, ERGIC1, RANBP6, PKN1, NDUFA2, PGLS, NDUFB1, SYNM, CDO1, ACTG1, LSM12, NIP7, RPL13A, TMEM9B, ADD2, CLTC, ARHGAP10, MOCOS, MDK, GTF2I, TREX1, SRSF2, EXPH5, XPNPEP2, KLHDC7B, CCDC88C, ZNF93, NKX6-1, ABCA3, VAT1L, COX6B1, STK25, LDHA, DDB1, WDHD1, SDSL, ZNF594, TSPO, RMP64, WNT9A, AKAP1, UAP1L1, HSPB1, MAP9, HSPBP1, TARDBP, TANC1, C8G, TRAPPC8, CDK1, GRIA3, MRPL15, NFU1, AOC3, CRYM, NID2, HSPA1B, CDH10, LYRM1, SNAP25, RIPOR1, NAV1, TBCEL, POR, C5orf15, FASTKD4, SIX3, CNN2, DPY30, PLIN4, FGFRL1, KIAA0319L, CIRBP, GATD1, RING1, CDCA2, FGF1, AQP1, MEIS1, RAB14, NDUFB9, COXFA4, MDH2, TMEM179B, ZNF408, ZMYND8, LACTB, DACH1, NEB, SBSPON, OTUD7A, GBP2, AMER1, SERPINA1, MCAT, CALB2, COX5B, CRABP2, ERCC3, CBFB, XRN2, ATOX1, REEP6, SLC25A19, UBALD1, PIP5K1B, HSP90AB1, PALM2AKAP2, ATP5F1E, FADS2, JTB, MOCS2, C8B, HNMT, NAP1L5, PGK1, TUSC2, ARGLU1, PTPRG, CMBL, PRXL2B, MTCH1, CSRP1, CLN6, DNA2, AUTS2, CD99, RBKS, HMGCS1, ARHGEF28, H2BC21, RBMX, ZEB2, RABIF, SDHAF3, PEX5, ITGA6, ACVR1, LIFR, ENO1, NDUFAB1, NRBP2, CES1, RIMS3, HAX1, TTK, HOXD11, NKAP, MRPL13, HMGN5, WDR82, RAP1GAP2, COQ7, ZFTA, MRPS18A, SYNJ1, CDC42EP3, ATP2A3, SULT1C2, SPTAN1, H2BC17, HBB, SAPCD2, MRPL33, CWC22, DCAF15, SRSF5, RALGAPB, ELOVL5, TST, PCDH20, PDK3, H2AC20, DTX3, GFUS, RPS23, TMOD1, SLC26A6, TERF2, SH3GLB2, ZNF845, CASP8AP2, PAM, PCBP3, CCNYL1, GNG8, THRSP, ZYX, MYL4, ARSA, MCM2, SGSM3, VPS4A, TOMM7, ITSN2, AHNAK2, RDH11, MAL2, C4BPA, ITGA7, CNTFR, CEP290, ACOT1, PRDM8, PTBP2, TARS3, GINS4, NIPAL3, LGALS3BP, HNRNPR, SRSF3, S100A11, SEPTIN7, TMA7, IBA57, SEZ6L2, INHBE, INS, FBXO5, UBA52, RNF19B, VAPA, POLD2, TRIM31, MRPL44, ARPC1B, C1orf52, PTGDS, COL14A1, COL11A2, DCX, CYP4V2, H2AZ1, GAPDH, TRIM4, NECAP1, ZNF112, HPX, ATP5F1B, PCOLCE, H2BC26, NEURL1, APOL2, CAND2, MAP1B, NQO1, MMAB, LCP1, GBP7, PLEC, CST3, NIPSNAP1, CBLN1, DARS1, MT2A, MSI1, SST, PMEL, ANKMY2, PSMD6, MOXD1, COTL1, TPM2, TCF3, SEPTIN6, ANP32B, PHYHIPL, ALAS2, TKT, H2BC14, MCAM, MT-ND3, MRPL50, CBFA2T3, RTN3, MCU, FRAS1, ASXL2, MYL10, MAP6D1, ITM2B, GPRIN3, SMCO4, STXBP2, NUDT21, SNTB1, ISL1, ARHGEF12, PEG10, NDUFA6, UQCRC1, OBSL1, TPT1, NRCAM, APEX1, SLC35A3, ENSA, IFI16, CNNM4, GPM6A, YBX2, MINK1, MAG, FBXO2, HOXA2, AKR1C2, ITGB5, FDFT1, GYPC, HSPA12A, SPC25, NKAPD1, CYP1A2, ATP5ME, STAC2, AIMP2, LAMTOR1, MAFK, AOX1, ZSCAN5A, CAT, SLC67A1, CYP2U1, PLXNA2, RAB10, CENPV, SELENBP1, BDH1, SYNPO2, BCL2L13, PLXDC2, ACOT2, TRIM47, RAB8A, MRPL28, MT1A, ASPSCR1, SAP18, CSDC2, MED10, RAB24, C6, CAV1, FHL2, UBE2T, DTYMK, TMEM263, EXOC2
Column: media-3.xlsx-Annotation_Fig_4D-Gene_Symbol
Caption: See Legend to Fig. S7B indicating overlap above what is expected by chance. See **Supplementary Table 3**  Supplementary Table 3. Ontological Analyses

Paper: PMC10103972
